Paper: PMC11203784
Gene lists read by software from the paper's tables and supplementary files (Rummagene). Names were converted to human gene symbols, whatever the organism studied; row order is not kept.

Column: ijms-25-06450.nxml-Table_3-Factor
Genes (46): HGF, FGF7, TNF, MMP1, ADAM17, IL6, MMP13, MMP3, IL1RN, APC, IGF1, CTSB, IL1B, IL4, MMP9, IL1A, ADAMTS1, TIMP2, EGF, IL18, ANGPT2, CCL5, FGF2, PLAT, CCN2, WNT1, IFNG, LIF, TGFB2, MMP14, MMP2, CTSD, FGF10, CSF1, CXCL12, PLAU, IGF2, IL11, VEGFA, KITLG, EPO, FGF1, TGFB1, BMP2, C5, TIMP3
